Gene lists read by software from the paper's tables and supplementary files (Rummagene). Names were converted to human gene symbols, whatever the organism studied; row order is not kept.

Genes (10): F3 F2 F12 ATP5PF F11 F7 F5 F10 F8 F9
Column: entropy-23-00527.nxml--Function
Caption: and standard deviations of the optimal solution obtained by all algorithms are displayed in **Table 3**  The comparison results of the seven algorithms on benchmark functionsF1MinMeanStdF2F3F4F5F6F7F8F9F10F11F12

Paper: PMC8145724
